Paper: PMC5058714
Gene lists read by software from the paper's tables and supplementary files (Rummagene). Names were converted to human gene symbols, whatever the organism studied; row order is not kept.

Column: oncotarget-07-30748.nxml--Driver_CRFs
Caption: The three-step CRFs-ODA (Figure **2**)  Top-scoring oncomodules detected across all tumor cohortsmTORE2F1MEKAKT1SOX9HSFp53ERBB2Base excision repairCD 28 co-stimulationCell-cell junction
Genes (5): ARID1A, PBRM1, NSD1, BAP1, SMARCA4

Column: oncotarget-07-30748.nxml--Top-scoring_module
Caption: The three-step CRFs-ODA (Figure **2**)  Top-scoring oncomodules detected across all tumor cohortsmTORE2F1MEKAKT1SOX9HSFp53ERBB2Base excision repairCD 28 co-stimulationCell-cell junction
Genes (6): IL6, ERBB2, E2F1, SOX9, MAP2K7, AKT1

Column: oncotarget-07-30748-s003.docx-0-SMARCA4_in_LUAD_Lung_Adenocarcinoma_5
Caption: transcription factors of the HSF family, which have been linked to tumorigenesis before ([30]; **Supplementary Table S2**)
Genes (5): STK33, USP7, DBP, SOX9, IL6
